Source: Rummagene, which extracts columns of genes from supplementary tables. Genes are given as human symbols even where the study used another organism, and not in the table's order.

Genes (49): FCER1G ATF5 BCL2 IER3 RELA NME5 PRLR IL10 NRG2 HSPA1B GCLC ANXA4 CFLAR BARD1 NFKB1 TNFRSF6B SOD2 PIM1 HSPA9 STAT5A IL1B CASP3 CTNNA1 BCL2L1 IL6 CFL1 SOCS3 IL7 YWHAZ BCL2A1 BCL6 PEA15 TNF NEUROD1 SERPINB9 PIM2 CDKN1A CCL2 GCLM PROP1 TNFAIP3 PSEN1 BAG1 BIRC3 FAS SERPINB2 TNFAIP8 MCL1 NUP62
Column: v1.xml-Table_I-Gene_Title

Paper: PMC3743441
